Paper: PMC7015398
Gene lists read by software from the paper's tables and supplementary files (Rummagene). Names were converted to human gene symbols, whatever the organism studied; row order is not kept.

Column: pone.0228615.s002.xlsx-Supplemental_Table_S1-Unnamed_7
Caption: group of non-affected individuals (Fig 1A, the complete list of autoantibodies is shown in **S1 Table**)  List of autoantibodies.(XLSX)  Click here for additional data file
Genes (498): A1BG, A2M, AAAS, AARSD1, ABHD16A, ACAT2, ACLY, ACTR3, ADAMTS7, ADGRV1, ADISSP, ADK, ADNP, AFTPH, AHSG, AIDA, AK5, AKAP1, AKR1A1, AKR1C4, ALB, ALG3, ALKBH2, AMFR, ANK2, ANK3, ANTXR2, AP2A1, AP2M1, AP2S1, AP3B2, APBB1, APC, APP, ARF5, ARFGAP2, ARHGAP44, ARHGEF1, ARHGEF11, ARID1A, ARMCX3, ARPP19, ASTN2, ATAT1, ATP1A1, ATP6V1E1, ATP9A, B3GAT1, BCAM, BCKDHA, BFAR, BOC, BSDC1, BZW2, C11orf68, C1orf122, CALR, CAMKV, CANX, CAPN2, CAPNS1, CAPZA2, CARHSP1, CAT, CBS, CCDC136, CCNC, CCT2, CCT3, CCT4, CCT6A, CCT8, CD46, CD81, CD99, CDH2, CDK9, CENPB, CENPT, CEP295, CHCHD7, CHD3, CHMP4A, CIAO3, CIC, CKAP5, CKB, CLIP2, CLTA, CNBP, CNPPD1, CNTN1, COA3, COA5, COG4, COMT, COPS7A, CORO1B, CPNE2, CSAD, CSDC2, CSF1R, CSNK1G2, CSRP2, CTNNA1, CTNNA2, CTSD, CUL9, CUX1, CWF19L1, CYBC1, CYCS, D2HGDH, DBI, DBN1, DCAF5, DCTPP1, DCX, DDR1, DDX55, DEDD2, DENND5A, DGKD, DISP2, DISP3, DLG5, DMPK, DNM1, DOC2A, DPF1, DPP9, DPPA4, DPYSL3, DST, DTX1, DUSP8, DYNC1H1, DYNC1LI2, ECSCR, EDC4, EEF1G, EFCC1, EIF2B5, EIF3D, EIF3M, EIF4G1, EIF4G3, ELP2, ELP5, EMC10, ENOX1, ENTPD6, EPB42, EPHB6, EPN1, EPRS1, EPS15L1, FAAH, FABP7, FADD, FAM131A, FAM32A, FAT4, FBLL1, FBLN2, FBN3, FBXL5, FBXO21, FBXW5, FCGRT, FGB, FHIP2B, FKBP8, FLAD1, FLOT1, FLYWCH1, FMNL1, FMNL2, FNDC4, FNTB, FPGS, GALK2, GBA2, GBF1, GDAP1L1, GFM2, GGA3, GLRX, GLYCTK, GNAS, GOLGA2, GOT2, GRM3, GSK3A, GSTM4, GSTP1, HADHA, HES6, HID1, HINFP, HINT1, HIRA, HK1, HMGA1, HNRNPC, HNRNPK, HNRNPLL, HNRNPM, HNRNPUL1, HPS6, HSP90AB1, HSP90B1, HSPA13, IGF2R, INA, ISCU, ISOC1, ISYNA1, ITM2C, JADE1, JPH3, JPT1, KARS1, KBTBD11, KCNH2, KHDRBS1, KIAA0930, KIDINS220, KLC4, KMT2E, L1CAM, L3MBTL2, LAMTOR2, LCMT1, LDOC1, LHX1, LMNA, LMO2, LRIG1, LRRC4B, LRRC4C, LSMEM2, LYRM9, MACROH2A2, MAP1A, MAP1LC3A, MAP1S, MAPK8IP3, MAPRE3, MAST1, MATR3, MCM3AP, ME3, MED17, METTL3, MEX3B, MINK1, MRPL23, MRPS2, MRPS23, MSH6, MTCH2, MXD4, NACA, NACAD, NAGK, NARS2, NASP, NAT9, NBEA, NCAPD3, NDRG2, NDUFA13, NDUFS7, NECAP1, NECTIN2, NEDD4L, NELL2, NEURL4, NHEJ1, NOC2L, NRBP1, NSG2, NSMF, NUDT11, NUP88, NVL, OBSL1, OGFR, OGG1, P4HB, PA2G4, PABPC1, PAICS, PAIP1, PASK, PAXX, PBDC1, PCDH12, PCID2, PCIF1, PCYT1B, PDIA6, PDZD4, PELP1, PGD, PGK1, PHAX, PHGDH, PHKB, PHLDB1, PHLPP1, PIP5K1B, PJA1, PKM, PLEKHJ1, PLPPR3, PODXL2, POGZ, POLR2G, POR, PPA1, PPP1R10, PPP1R16A, PPP2R2B, PPP4C, PRAG1, PRDM8, PRDX1, PRIM1, PRKCSH, PRKD2, PRMT1, PRMT2, PRMT6, PRRT2, PSMB1, PSMC2, PSMD10, PSMD8, PTPRK, PTPRZ1, PYGB, R3HDM1, RAB14, RABAC1, RAD1, RAD23A, RAD51C, RAN, RANBP1, RANBP2, RASGEF1C, RBFOX3, RBM10, RBM19, RBM22, RFC2, RHOBTB2, RHOT2, RIPOR1, RNF220, RNF25, RNF31, RNH1, RPA3, RPL18, RPL36A, RPS29, RTL8A, RUNDC3A, RXRB, SAAL1, SAFB2, SCAF1, SCAMP3, SCAP, SCARB2, SDHB, SEC13, SEMA4D, SEMA4F, SERPINA1, SERPINF1, SEZ6, SEZ6L2, SF3A1, SF3A2, SGSM3, SLC16A8, SLC25A1, SLC25A11, SLC25A39, SLC25A6, SLC3A2, SLC4A2, SMARCC2, SMCHD1, SMPD4, SNX17, SORBS2, SOX11, SPCS2, SPIRE2, SRR, SRXN1, SSR2, STAP2, STAT6, STIP1, STK16, STK17A, STK32C, STK38, STMN4, STT3A, STT3B, SYNE2, SYNGR2, SYT3, TBC1D1, TBC1D14, TCEA2, TCTN3, TELO2, TFPI2, THOC3, THOC5, THUMPD3, TIAM2, TIMM29, TINAGL1, TKFC, TMCC2, TMED3, TMEM132A, TMEM222, TMEM59L, TMEM94, TMEM98, TNFRSF25, TRAP1, TRAPPC4, TRIM27, TRIM28, TRIM46, TSPOAP1, TTC3, TTC5, TTYH3, TUBA1B, TUBB2B, TUBB8, TXNDC17, TXNIP, UBA52, UBC, UBE4A, UBL7, UBOX5, UBTD2, UBXN11, UBXN4, ULK1, UNC45A, USF2, USP11, USP14, USP19, USP20, UXT, VAC14, VARS1, VMA12, VPS35, VPS45, VSTM2L, WBP1L, WDR77, WDR82, XRCC4, XRCC6, XRN2, YARS1, YES1, YWHAE, YWHAZ, ZBTB14, ZBTB45, ZNF333, ZNF334, ZNF408, ZNF585B, ZNF74, ZNF827, ZNRF1, ZSCAN18, ZSWIM6

Column: pone.0228615.s007.docx-0-Surfacemarker
Caption: Labelling of human leucocytes was performed according to **S6 Table**  Antibodies used for flow cytometric analysis.(DOCX)  Click here for additional data file
Genes (13): CD14, CD163, CD19, CD27, CD38, CD4, CD69, CD8A, CRLF2, FCGR1A, IL7R, ITGAE, MRC1

Column: pone.0228615.s003.xlsx-Tabelle1-Unnamed_6
Caption: in the volcano plot (Fig 1D, the complete list of autoantibodies is shown in **S2 Table**)  List of autoantibodies longitudinal study.(XLSX)  Click here for additional data file
Genes (56): AAAS, ALKBH2, BCAR1, CAPZA2, CCT3, CD58, CDCA4, CEP295, CKB, CMTR1, CPNE1, CYBC1, DHX8, DISP3, DRG1, DST, DYNC1I2, EEF1A1, EIF2S3, EIF3G, EIF4A2, EVL, FADS1, FAM131A, FAM13A, FAM209B, FMNL2, GNAI2, GOT1, GTF2I, HNRNPA2B1, HSP90AB1, LAMTOR1, MAPT, MINK1, NARS2, PDHA1, PLXNB2, PPID, R3HDM1, RNASEK, RNF10, RPL36A, RUNDC3A, SH3BGRL3, SIRT6, SRSF2, SUGP2, TIAL1, TTC19, TUT4, UBE2L3, USP28, VWF, WNK2, ZNF84
